Paper: PMC10721152
Source: Rummagene, which extracts columns of genes from supplementary tables. Genes are given as human symbols even where the study used another organism, and not in the table's order.

Column: jci-133-168670-s161.xlsx-Fig_1G-Fig1_G_Relative_mRNA_level
Caption: Supporting data values
Genes (6): ADORA2A, CHGA, ENO2, RB1, SYP, TP53

Column: jci-133-168670-s161.xlsx-Fig_2B-Fig2_B_Relative_mRNA_level_NE_signature_genes; jci-133-168670-s161.xlsx-SFig_1F-SFig1_F_Relative_mRNA_level; jci-133-168670-s161.xlsx-SFig_2A-SFig2_A_Relative_mRNA_level_LAPC4
Caption: Supporting data values
Genes (5): ADORA2A, CHGA, CHGB, NCAM1, SYP
